Gene lists read by software from the paper's tables and supplementary files (Rummagene). Names were converted to human gene symbols, whatever the organism studied; row order is not kept.

Genes (5): RPS14, TCOF1, SBDS, DKC1, EMG1
Column: toxins-09-00071.nxml--Gene_Defect
Caption: common a ribosomal dysfunction, but differ significantly in mechanism, clinical symptoms and potential treatments (**Table 1**)  List of gene defects associated to ribosomopathies and their related diseases (Adapted from [114])RPS19, RPS26, RPL5, RPL11 and other RPsRPS14SBDSDKC1RMRPTCOF1EMG1hUTP4/Cirhin

Paper: PMC5331450
